Paper: PMC11188636
Source: Rummagene, which extracts columns of genes from supplementary tables. Genes are given as human symbols even where the study used another organism, and not in the table's order.

Column: hcg-17-e004448-s001.pdf-1-Peptides
Genes (5): HPX C4BPB CFD C3 ECM1

Column: hcg-17-e004448-s001.pdf-3-Panels_Gene
Genes (9): C3 ALDOA PYGB APOL1 TLN1 THBS1 C5 SAA4 LPA

Column: hcg-17-e004448-s002.xlsx-Protein_List-Gene
Genes (44): AGT MMP9 APOC3 CLU MMP3 PYGB PRG4 SAA4 APOA4 C4B ALDOA AMBP GPLD1 ITIH3 PKM APOL1 SERPINA1 ITIH1 C5 HPX BST1 PFN1 ECM1 CFD SERPINF2 A2M SERPIND1 C9 VTN TLN1 C4BPA ORM2 C1QB GSTO1 C3 LCAT LPA HP APOE SERPINC1 SERPINA3 FBLN1 THBS1 C4A

Column: hcg-17-e004448-s002.xlsx-Transitions-Protein_Name
Genes (40): APOL1 TLN1 PFN1 SERPINF2 LPA GPLD1 THBS1 MMP9 C3 C1QB AMBP ALDOA FBLN1 CFD PYGB ECM1 SERPINA3 A2M ITIH3 GSTO1 ORM2 HP APOA4 AGT VTN SERPINC1 ITIH1 LCAT C4BPA SERPINA1 PRG4 C5 C9 MMP3 SAA4 PKM APOC3 HPX BST1 SERPIND1

Column: hcg-17-e004448-s003.xlsx-Data_File_S1-name
Genes (258): CFH SGTB C3 HTRA1 HNRNPD SLC33A1 ERBB4 MAPK13 MAP1LC3B MTNR1A ZP4 GSK3B CAND1 SLC15A3 ESR1 FLVCR2 NTF3 COL18A1 PDE4DIP NUMA1 FAM20C CRMP1 PCOLCE RET IRF2 ATF2 TLE1 SOX2 PHOSPHO1 H2BC5 PGR CFI NCAPH LRRK2 APP OAS3 MKI67 PAK4 L1TD1 TNFAIP6 DNM1L ABI1 SYNCRIP CD69 VCL ATP12A KANK4 BIN3 ERBB2 DDR1 LPA NEK4 HTT AQP1 KATNIP VCAM1 VDAC1 NUP88 CDK15 GABARAPL2 EFEMP2 PRKCZ HMGN2 CDK2AP1 TERF1 PRKN SHROOM4 PRKAB2 STOM ALDOC TPTE ITGB1 CD40LG PYGM CFP PLEK VPS18 FCGRT THBS2 SORT1 TUBA1A SOAT1 ZDHHC5 STBD1 PMS1 PDGFRB TGM2 TRIM24 RIN3 KRT31 VEGFA BCAT2 ENO1 CUL4B FLT3 SLC16A11 H3C1 TLN1 PPP1R15A OR52W1 PIAS4 PRNP WASF1 UNC119 ARHGAP31 NYAP1 FLOT1 CFTR AXL CD46 HSPA8 DLD TPTE2 PCNA MPO APOH HSPB8 ARHGAP24 IQCB1 CA8 NEMP2 ALDOA NEDD4 CRYAB OSBPL10 DDX19B SIAH1 CR2 CD177 PYGB ZSCAN20 RBM4 VHL OR5T3 DISC1 BCAM GABARAPL1 TP53 ZFP41 H2AX MEIOC MED23 RAD51 DLST RSBN1 PYGL PIP5K1C YWHAZ SNX27 RIF1 TEX101 CUL3 GDPD1 METTL14 MTNR1B MLLT10 COX15 GALNT6 MLH1 FLOT2 ITGB3 DMBT1 TGFB1 ASF1B CDC5L BLVRA C1QBP CUL2 PLEKHA7 HMGB1 DRC1 HSP90AB1 OTUB1 SOD1 MRPL50 AGR2 BMI1 TFAP2A CACNA1A FMO1 CR1 SAMD1 VASP MED20 SST SNRNP27 RAD52 JMJD1C MAPK3 PFN1 FLT1 CFHR1 GOLGA6L9 GJB7 RGCC BAG6 ERG28 SH2D3C ZBTB18 APBB1 ACTB JUN BCAR1 F13B ERBB3 GTF2E2 NDN HSPB2 ENO3 MAP2K2 PLEKHF2 EGFR TMA16 ASCC1 H2BC21 KRTAP10-8 DLG5 CFHR4 MAPT XRN1 FGB USP15 NR0B1 SLC40A1 RYBP SNW1 ZNF16 GAPDH PRUNE2 CXCR2 THBS1 SLC4A1 KIF11 PPP1R3B SLC2A1 DOCK8 CYP1A1 VSIG4 MAPK6 ING4 THBS3 NLRP12 CARM1 SRPK1 ALDOB CTSG FKBP5 CRP FN1 GABARAP SHANK3 NCSTN CFB DDX31 PSD4 HDAC1 MED4 TF
